Gene lists read by software from the paper's tables and supplementary files (Rummagene). Names were converted to human gene symbols, whatever the organism studied; row order is not kept.

Genes (9): VEGFC HIF1A VEGFA ARNT HIF3A ELAVL4 FLT1 KDR FLT4
Column: 1753-6561-5-S9-S19.nxml--Gene
Caption: genes and associated SNPs of the simulation model for Q1 are summarized in Table **2**  Summary of results for Q1ARNTELAVL4FLT1FLT4HIF1AHIF3AKDRVEGFAVEGFC

Paper: PMC3287853
